Paper: PMC4378925
Gene lists read by software from the paper's tables and supplementary files (Rummagene). Names were converted to human gene symbols, whatever the organism studied; row order is not kept.

Column: pone.0121692.s006.xlsx-S4_Table-Unnamed_1
Caption: resulted in identification of 20 bovine proteins with all isotope-labeled peptides (Fig. 4B and **S4 Table**)  Bovine proteins identified from SILAC-labeled HCT-116 secretome in HBDB versus HFDB searches.(XLSX)  Click here for additional data file
Genes (19): NUCB1 MYL6 C3 PF4 ALB SERPINC1 FETUB PLG LDHB PEBP1 TKTL2 AHSG FAM3C CSE1L HSP90AB1 VTN TF GC KRT15
